Gene lists read by software from the paper's tables and supplementary files (Rummagene). Names were converted to human gene symbols, whatever the organism studied; row order is not kept.

Genes (23): CD2AP TSPAN14 PSMC6 ABCA7 TP53INP1 NDUFS3 USP8 MS4A6A TMEM259 CYB561 SPPL2A MTCH2 TANC2 CLU CHID1 BIN1 SLC39A13 KBTBD4 PICALM SORL1 SSBP4 CHRNA2 FNBP4
Column: sj-pdf-2-alr-10.1177_25424823241296018.pdf-0-Symbol

Genes (10): CLU BIN1 TMEM259 FNBP4 SORL1 CD2AP TSPAN14 SPPL2A MTCH2 PICALM
Column: sj-pdf-2-alr-10.1177_25424823241296018.pdf-1-Symbol; sj-pdf-2-alr-10.1177_25424823241296018.pdf-4-Gene_LocusSNPConditionEstimateStd_Errorz_valuePr_z

Genes (14): HNRNPF EWSR1 HNRNPA2B1 PCBP2 TAF15 ZC3H10 RBM4 RBM23 ESRP1 ILF2 RBM8A SAMD4A RBM25 PCBP1
Column: sj-pdf-2-alr-10.1177_25424823241296018.pdf-9-Unnamed_0

Paper: PMC11864243
